Paper: PMC4482623 (part 10 of 41)
Source: Rummagene, which extracts columns of genes from supplementary tables. Genes are given as human symbols even where the study used another organism, and not in the table's order.

Column: pone.0130743.s008.xls-Top_20-Unnamed_5
Genes (1295): AATF ABCF1 ABRAXAS2 ACIN1 ACTL6A ACTL6B ADAR ADD1 ADD3 ADNP ADRM1 AEBP2 AFDN AGO2 AGPAT5 AHCTF1 AHR AKAP8 ALX4 ALYREF ANAPC5 ANAPC7 ANKRA2 ANKRD17 ANKRD37 ANKRD7 ANLN ANP32B ANXA5 APBB2 APEX1 APLF APLP2 APPL1 APRT AQP1 AQR AR ARFGAP2 ARHGAP22 ARHGAP35 ARID1A ARID1B ARID3B ARID5B ASCC3 ASCL1 ASCL3 ASF1A ASH2L ASXL1 ATAD2 ATAD5 ATF2 ATF3 ATF7IP ATP6V0A1 ATR ATRX ATXN2 ATXN2L BACH1 BAP1 BARX2 BAZ1A BAZ1B BCL10 BCL11A BCL11B BCL3 BCL6 BCL9 BCL9L BCLAF1 BCOR BECN1 BIRC3 BMAL1 BMI1 BMP2K BNC2 BOP1 BPTF BRAF BRD3 BRD4 BRD7 BRD8 BRMS1 BRWD1 BTBD10 BTRC BUB1B BUB3 BYSL CABIN1 CACNA1C CACYBP CAD CALR CAMK1 CAND1 CAND2 CAPN2 CARM1 CASP7 CASP9 CBFA2T3 CBL CBLB CBR1 CBX2 CBX4 CBX5 CBX6 CBX7 CBX8 CCAR1 CCNA1 CCNA2 CCNB1 CCNC CCND1 CCND3 CCNE1 CCNG1 CCNT1 CD2BP2 CDC34 CDC40 CDC5L CDCA5 CDCA7L CDK4 CDK6 CDK9 CDKN1A CDKN1B CDX2 CEBPA CEBPB CEBPZ CENPB CENPQ CERS2 CFL1 CHD1 CHD1L CHD3 CHD5 CHD7 CHD8 CHEK2 CHMP1A CHUK CIITA CITED2 CITED4 CLIC1 CLK3 CLOCK CLP1 CMAS CNOT3 COIL COPG1 COPS2 COPS3 COPS4 COPS5 COPS6 COPS7B COPS8 CPNE1 CPSF1 CPSF2 CPSF3 CPSF6 CREB3L4 CREBBP CRNKL1 CRY1 CRY2 CSE1L CSNK1D CSNK1E CSNK2A1 CSNK2A2 CSNK2B CSRP2 CTBP1 CTBP2 CTCF CTNNBIP1 CTNND1 CTR9 CUL4B CUL5 CUL7 CXADR CXXC1 CXXC5 DAB2 DAXX DCAF1 DDB1 DDX1 DDX17 DDX18 DDX19A DDX20 DDX21 DDX24 DDX27 DDX39A DDX3X DDX3Y DDX4 DDX41 DDX42 DDX47 DDX5 DDX50 DDX51 DDX52 DDX54 DDX56 DEAF1 DFFB DHX15 DHX33 DHX36 DIDO1 DIMT1 DIS3 DKC1 DLX5 DMAP1 DMRT2 DMRTC2 DNAJA2 DNAJB6 DNMT1 DNMT3A DNMT3B DNMT3L DNTTIP1 DNTTIP2 DPY30 DTL DUSP1 DUSP3 E2F1 E2F2 E2F4 E2F6 EBNA1BP2 EDC4 EED EEF1A1 EEF1A2 EEF1D EFTUD2 EGFR EGR1 EGR2 EHMT1 EHMT2 EID1 EIF2B5 EIF2S1 EIF3A EIF3E EIF3G EIF3K EIF3L EIF4A3 EIF4EBP1 EIF4ENIF1 EIF5A EIF6 ELAVL1 ELF1 ELF4 ELK1 ELOA ELOB ELOC ELP1 EMG1 EMX1 ENY2 EP300 EP400 EPAS1 EPC1 EPC2 EPN1 EPS15L1 ERBB2 ERCC3 ERCC8 ERG ESR2 ESRRA ESRRB ESRRG ETS1 ETS2 ETV3 ETV4 ETV6 EWSR1 EXOSC10 EXOSC4 EXOSC5 EXOSC6 EXOSC7 EYA1 EYA3 EZH1 EZH2 FAF1 FANCD2 FANCI FAS FBL FBXO11 FBXO3 FBXO32 FCF1 FEN1 FERMT2 FIZ1 FLT1 FLT3 FMR1 FOS FOSB FOXE3 FOXH1 FOXO3 FOXP1 FOXP3 FOXP4 FRG1 FTO FTSJ3 FUBP3 FUS FXR1 FYB1 FZR1 GADD45B GATA1 GATA2 GATA3 GATA4 GATA6 GATAD2A GATAD2B GBP2 GCH1 GEMIN7 GET3 GFI1B GHR GLI1 GLI2 GLI3 GMEB2 GMNN GNL2 GNL3 GNL3L GOLPH3 GPBP1 GPS1 GPX4 GRB2 GRHL2 GSC GSTP1 GTF2A1 GTF2B GTF2E1 GTF2E2 GTF2I GTF3C1 GTF3C2 GTF3C5 GTPBP4 H1-1 H1-2 H1-3 H1-4 H2AC20 H2AC21 H2AC25 H2AX H2BC14 H3-3A HADHA HAND2 HCFC1 HDAC1 HDAC10 HDAC2 HDAC5 HDAC7 HDAC9 HDGF HDLBP HEATR1 HELLS HELZ HES1 HESX1 HIF1A HIP1 HIRA HMG20A HMG20B HMGB2 HNF1A HNF1B HNF4A HNRNPA0 HNRNPA2B1 HNRNPAB HNRNPC HNRNPD HNRNPF HNRNPK HNRNPL HNRNPLL HNRNPM HNRNPU HNRNPUL1 HNRNPUL2 HOXA1 HOXA11 HOXA2 HOXA9 HOXB8 HOXC12 HOXC4 HOXD13 HP1BP3 HSPA4 HSPA8 HSPH1 HUWE1 IARS1 IBTK ID1 ID2 ID3 IDH3G IFRD1 IGF2BP1 IGF2BP2 IGF2BP3 IGHMBP2 IK IKBKB IKBKG IKZF1 IKZF3 IKZF4 ILF2 ILF3 IMP3 IMP4 IMPA1 IMPDH2 INO80 INO80E INSR INTS1 INTS10 INTS3 INTS4 INTS6 INTS7 INTS8 IPO4 IPO5 IPO7 IPO9 IRAK1 IRF1 IRF5 IRF7 IRF8 IRS1 ISG20L2 ITCH IVNS1ABP JADE1 JARID2 JDP2 JMJD1C JUN JUNB KAT5 KAT6A KAT8 KDM2B KDM6A KHDRBS1 KIF18B KIF20B KIT KLF10 KLF11 KLF13 KLF2 KLF4 KLF5 KLF6 KMT2A KMT2B KMT2C KPNA1 KPNA3 KPNA4 KPNA6 KPNB1 KRR1 KRT18 L3MBTL2 LAS1L LAT LBR LDB1 LEF1 LEMD3 LEO1 LGALS1 LGALS3 LHX9 LIG1 LIG3 LIN54 LRPPRC LRRC59 LUC7L LUC7L2 LUC7L3 LYAR MAFB MAFK MAGOH MAK16 MAN1A2 MAP2K4 MAP2K7 MAP3K2 MAP3K7 MAPKAPK2 MARK2 MATR3 MAX MBD2 MBD3 MBNL1 MBP MBTD1 MC4R MCM10 MCM2 MCM4 MCM5 MCM6 MCM7 MDC1 MDM2 MDM4 MDN1 MECP2 MED1 MED14 MED15 MED16 MED17 MED19 MED23 MED24 MED4 MEF2C MEIS2 MEN1 MGA MIS12 MITF MIXL1 MKI67 MLLT1 MLLT10 MLLT3 MLXIPL MNT MORF4L1 MPHOSPH10 MRE11 MRTO4 MSH2 MSH3 MSH6 MSL1 MSX1 MSX2 MTA2 MTF2 MTREX MUC1 MUTYH MVP MYB MYBBP1A MYCBP2 MYCN MYOCD MYOD1 MYOG MYSM1 NAB2 NACA NACC1 NANOG NAP1L1 NAT10 NBN NCAPD2 NCAPD3 NCAPG2 NCAPH2 NCOA1 NCOA2 NCOA3 NCOA5 NCOA6 NCOR2 NDC1 NDC80 NEDD4 NEIL2 NEUROG2 NFATC1 NFATC2 NFKB1 NFKB2 NFKBIA NFKBIZ NFRKB NFYA NFYC NGFR NGLY1 NHP2 NIBAN1 NIFK NIPBL NKRF NKX2-1 NKX2-5 NKX3-2 NOC3L NOC4L NOL10 NOL11 NOL12 NOL6 NOM1 NONO NOP10 NOP14 NOP2 NOP53 NOP58 NOSIP NOTCH1 NPM2 NPM3 NR0B1 NR0B2 NR1H3 NR1H4 NR1I2 NR3C2 NR5A1 NR6A1 NRF1 NRIP1 NRM NSD1 NSD2 NSD3 NSFL1C NUB1 NUCLEOLIN NUFIP2 NUMB NUP107 NUP133 NUP155 NUP160 NUP188 NUP214 NUP50 NUP85 NUP88 NUP93 NUP98 NUPR1 NUSAP1 NVL NXF1 NXN OLA1 OLIG1 OLIG2 OTX2 PABPC1 PABPC4 PAF1 PAK2 PALLD PARD6A PARP1 PARP2 PATZ1 PAX3 PAX6 PAX7 PAXIP1 PBRM1 PBX1 PBX4 PCBD1 PCBP1 PCBP2 PCGF1 PCGF2 PCGF3 PCGF5 PCGF6 PCNA PDC PDCD11 PDCD4 PDGFRA PDGFRB PDLIM1 PDS5A PDS5B PDX1 PEG3 PELI1 PELP1 PER1 PES1 PEX1 PGR PHC1 PHC2 PHF1 PHF10 PHF12 PHF2 PHF20 PHF21A PHF5A PIAS1 PIAS2 PIAS3 PIAS4 PICALM PIK3C2A PIK3R1 PIN1 PIP4K2C PITX2 PKM PKNOX1 PLCB1 PLEKHO1 PLRG1 PML PNN PNO1 POGZ POLD1 POLD3 POLH POLI POLK POLR1A POLR1B POLR1E POLR2A POLR2B POLR2H POU2F1 POU5F1 POU6F1 PPAN PPARA PPARD PPARG PPARGC1A PPHLN1 PPIE PPIG PPIL2 PPP1CA PPP1CB PPP1R10 PPP1R7 PPP2R5A PPP2R5C PRDM16 PRDX1 PRKAA1 PRKAG1 PRKCZ PRKDC PRMT1 PRMT5 PROP1 PROX2 PRP4K PRPF19 PRPF31 PRPF6 PRPF8 PRUNE1 PSIP1 PSMA2 PSMA5 PSMA6 PSMA7 PSMB2 PSMB3 PSMB4 PSMB5 PSMB6 PSMC1 PSMC2 PSMC3 PSMC4 PSMC5 PSME3 PSMG2 PSPC1 PTBP1 PTBP2 PTBP3 PTEN PTPN14 PUF60 PURA PWP1 PWP2 RAB3GAP1 RAC2 RAD21 RAD23B RAD50 RAG1 RAN RANBP2 RARA RARB RARS1 RAVER1 RBAK RBBP4 RBBP7 RBL2 RBM14 RBM15 RBM17 RBM19 RBM28 RBM3 RBM34 RBM39 RBM5 RBM8A RBMX RBMXL2 RCC2 RCL1 RCOR1 RCOR2 REL RELA RELB RERE REST REV1 REXO2 REXO4 RFC1 RFC2 RFC4 RFC5 RFX1 RFX4 RHEB RHOC RIF1 RING1 RNF10 RNF11 RNF111 RNF14 RNF2 RNF7 RNPC3 RORC RPA1 RPA3 RPL10 RPL23 RPL23A RPL3 RPL4 RPL5 RPL6 RPL9 RPLP0 RPN2 RPS10 RPS14 RPS19BP1 RPS24 RPS25 RPS27 RPS3 RPS3A RPS6KA3 RPS6KA4 RPS6KA5 RPS9 RPSA RRM2 RRN3 RRP12 RRP15 RRP1B RRP9 RRS1 RSBN1 RSL1D1 RSRC1 RTN4 RUNX1 RUNX2 RUVBL1 RUVBL2 RXRA RXRB RXRG RYBP RYK SAE1 SALL1 SALL2 SALL3 SALL4 SAP130 SAP30BP SART1 SASH3 SATB2 SCMH1 SEC13 SENP2 SENP3 SERBP1 SERTAD1 SERTAD2 SETDB1 SETX SF1 SF3A1 SF3A2 SF3A3 SF3B1 SF3B2 SF3B3 SFN SFPQ SGF29 SGO2 SH3BP4 SHH SHOC2 SHPRH SIAH2 SIN3A SIN3B SIRT1 SIRT6 SIRT7 SIX1 SKI SKIC8 SKIL SKP2 SLC25A10 SLC2A1 SLTM SLU7 SMAD1 SMAD2 SMAD3 SMAD5 SMAD7 SMAD9 SMARCA1 SMARCA4 SMARCAD1 SMARCB1 SMARCC1 SMARCC2 SMARCD1 SMARCD2 SMARCD3 SMARCE1 SMC1A SMC2 SMC3 SMC4 SMC5 SMCHD1 SMN1 SMU1 SMURF1 SMYD1 SMYD2 SMYD3 SNAI1 SNCAIP SND1 SNRNP70 SNRPA SNRPB SNRPD1 SNRPD2 SNRPD3 SNRPF SNRPG SNW1 SNX6 SOCS1 SON SOX10 SOX15 SOX2 SOX8 SOX9 SP1 SP110 SP2 SP3 SPI1 SREBF1 SRP68 SRRM1 SRRM2 SRRT SRY SS18L1 SSB SSBP2 SSBP3 SSRP1 STAG1 STAG2 STAM2 STAT1 STAT2 STAT3 STAT5A STAT6 STIP1 STK38 STK4 STON2 STRAP STRBP STUB1 SUB1 SUDS3 SUFU SUMO1 SUMO2 SUMO3 SUPT16H SUPT4H1 SUPT5H SUPT6H SUZ12 SVIL SYMPK SYN1 SYNCRIP TAF1 TAF15 TAF1B TAF6L TAF9 TAL1 TARDBP TAX1BP3 TBL3 TBP TBX1 TBX20 TBX21 TBX3 TBX5 TBX6 TCERG1 TCF12 TCF21 TCF3 TCF4 TCF7L1 TCF7L2 TCOF1 TDRD3 TENT2 TERT TET1 TET2 TEX10 TFDP1 TFIP11 TGIF1 THOC3 THOC6 THRA THRAP3 THRB TIAL1 TIMELESS TIMM50 TIPIN TJP2 TLE1 TLX3 TMF1 TMPO TMSB4X TNFAIP3 TNK2 TNPO1 TNPO3 TOP1 TOP2A TOP2B TOX2 TOX3 TOX4 TP53BP1 TPT1 TRAF6 TRERF1 TRIM24 TRIM25 TRIM27 TRIM28 TRIM33 TRIM35 TRIM63 TRIM69 TRIP12 TRIP13 TRIP6 TRPS1 TRRAP TSC22D3 TSEN15 TSG101 TSR1 TTF2 TUT4 TXNL1 U2AF1 U2AF2 UBA2 UBC UBE2C UBE2I UBE2N UBE2Z UBE3A UBE3C UBE4B UBN2 UBP1 UBR4 UBTF UCHL1 UCHL5 UFD1 UHMK1 UHRF1 UIMC1 UMPS UNC45A UPF1 URB1 USF1 USP21 USP48 USP7 USP8 UTP14A UTP15 UTP18 UTP20 UTP3 UTP6 VDR VEZF1 VHL VPS25 VPS36 VPS72 VRK1 VSX2 WAC WAPL WDR12 WDR18 WDR3 WDR33 WDR43 WDR5 WDR75 WDR82 WDTC1 WIZ WRNIP1 WTAP WWP2 WWTR1 XAB2 XIAP XPO1 XPO4 XPO5 XPO7 XPOT XRCC1 XRCC5 XRCC6 XRN2 YAF2 YAP1 YBX1 YEATS4 YLPM1 YWHAB YY1 ZBTB10 ZBTB16 ZBTB2 ZBTB33 ZBTB34 ZBTB43 ZBTB9 ZCCHC8 ZFAND2A ZFHX3 ZFP42 ZFP91 ZFPM1 ZFPM2 ZFR ZIC2 ZIC3 ZMYM2 ZNF148 ZNF219 ZNF292 ZNF638 ZSCAN10 ZWINT

Column: pone.0130743.s008.xls-Top_20-Unnamed_6
Genes (1290): ABRAXAS2 ACTA1 ACTB ACTL6A ACTL6B ACTN2 ACTR10 ACTR1A ACTR1B ACVR1 ADCY3 ADD1 ADRM1 AEBP2 AGO2 AGRN AHCTF1 AHI1 AICDA AKAP8 AKAP9 AKT1 AKT2 AKT3 ALS2 ALX4 ALYREF AMFR ANAPC1 ANAPC10 ANAPC11 ANAPC13 ANAPC2 ANAPC4 ANAPC5 ANAPC7 ANP32B ANP32E ANXA1 ANXA2 ANXA5 AP2A1 AP2A2 APBB1 APC APEX1 APLP2 APRT AQR AR ARC ARHGEF2 ARID1A ARID1B ARID3B ARL2 ARRB1 ASCL1 ASCL3 ASH2L ASXL1 ATF2 ATF3 ATF4 ATM ATP6V1A ATRX ATXN2 ATXN3 AURKB AXIN1 AXIN2 BACH1 BAD BAP1 BARX2 BAX BAZ1A BAZ1B BBS4 BCAS2 BCL10 BCL11B BCL2 BCL2L1 BCL6 BCLAF1 BCOR BECN1 BEX3 BICDL1 BIN1 BIRC2 BIRC3 BLM BLOC1S3 BLOC1S4 BLOC1S5 BLOC1S6 BMAL1 BMI1 BPTF BRAF BRCA1 BRCA2 BRD7 BRD8 BRMS1 BRSK1 BTBD10 BTK BTRC BUB1 BUB1B C1QBP CACNG2 CAMK1 CAMK2A CAMK2D CAPN2 CAPZA1 CAPZA2 CAPZB CARM1 CASK CASP3 CASP8 CAV3 CBL CBLB CBX1 CBX2 CBX4 CBX5 CBX7 CBX8 CBY1 CC2D2A CCAR1 CCNA2 CCNC CCND1 CCND2 CCND3 CCNE1 CCNG1 CCNT1 CCT4 CCT5 CCT7 CCT8 CD3E CD40 CDC16 CDC20 CDC23 CDC27 CDC37 CDC42 CDC5L CDCA5 CDCA8 CDH1 CDH17 CDH2 CDK4 CDK5 CDK5R1 CDK6 CDK9 CDKN1A CDKN1B CDX1 CDX2 CDX4 CEBPA CEBPB CEP152 CEP290 CEP350 CEP43 CEP76 CERS2 CETN2 CFL1 CHD1 CHD3 CHD4 CHD5 CHD7 CHD8 CITED2 CITED4 CLIP1 CLOCK COPS2 COPS3 COPS4 COPS5 COPS6 COPS7A COPS7B COPS8 COTL1 CPSF6 CREB1 CREBBP CRK CRNKL1 CRY1 CRY2 CSF1R CSNK1A1 CSNK1E CSNK2A1 CSNK2A2 CSNK2B CTBP1 CTBP2 CTCF CTNNB1 CTNNBIP1 CTNND1 CTR9 CTTN CUL3 CUL4B CUL5 CWC15 CXXC5 DAB2 DAG1 DAP3 DAXX DBP DCAF1 DCTN1 DCTN2 DCTN4 DCTN5 DCTN6 DDB1 DDX1 DDX17 DDX18 DDX20 DDX21 DDX27 DDX42 DDX47 DDX5 DGKZ DHX15 DHX9 DIABLO DIDO1 DKC1 DLG2 DLG4 DLGAP1 DLL1 DLX1 DLX2 DLX5 DMAP1 DMD DNAJB11 DNAJB6 DNAJC5 DNM1 DNMT1 DNMT3A DNMT3B DNMT3L DPF2 DSN1 DSP DTL DUSP1 DUSP3 DVL1 DYNC1H1 DYNC1I1 DYNC1I2 DYNC1LI1 DYNC1LI2 DYNLL1 DYNLL2 DYNLRB1 DYNLT3 E2F1 E2F2 E2F6 EBNA1BP2 ECSIT EDNRA EED EEF1A1 EEF1A2 EEF1D EFTUD2 EGFR EGLN3 EGR1 EGR2 EHMT1 EHMT2 EID1 EIF2S1 EIF3A EIF3E EIF3G EIF3K EIF3L EIF4ENIF1 EIF5A EIF6 ELL ELOA ELOB ELOC EME1 EMX1 EP300 EP400 EPC1 EPS15 EPS8 ERBB2 ERCC3 ESR1 ESRRA ESRRB ETS2 EWSR1 EYA1 EZH1 EZH2 FADD FANCD2 FANCI FAS FBL FBXL3 FBXO3 FBXO32 FBXO5 FBXW7 FCHO2 FEZ1 FIZ1 FLNB FLNC FLT1 FOS FOSB FOXA1 FOXH1 FOXO3 FOXP1 FOXP3 FOXQ1 FUS FXR1 FYN FZD1 FZD10 FZR1 GAB2 GADD45A GADD45B GATA1 GATA4 GATA6 GATAD2A GATAD2B GBP2 GCK GFAP GFI1B GHR GLI1 GLI2 GLI3 GMNN GNAI1 GNAO1 GNB1 GNG2 GNL3 GPBP1 GPS1 GRAP2 GRB2 GRHL2 GRID2 GRIK2 GRIK3 GRIK4 GRIN1 GRIN2A GRIN2B GRIN2C GRIN2D GRK2 GRM1 GRM5 GSC GSK3B GTF2A1 GTF2B GTF2E1 GTF2E2 GTF3C1 GTPBP4 H1-1 H1-2 H1-4 H1-5 H2AC20 H2AC21 H2AC25 H2AX H3-3A HAND1 HAND2 HAUS1 HAUS2 HAUS3 HAUS4 HAUS7 HAUS8 HCFC1 HCLS1 HDAC1 HDAC2 HDAC3 HDAC5 HDAC6 HDAC7 HDAC9 HELLS HERPUD1 HES1 HES6 HHEX HIF1A HIPK2 HIRA HMGA2 HMGB2 HNF1A HNF1B HNF4A HNRNPA0 HNRNPA1 HNRNPAB HNRNPF HNRNPH2 HNRNPK HNRNPM HNRNPU HNRNPUL2 HOMER1 HOMER2 HOMER3 HOPX HOXA1 HOXA6 HOXA9 HOXB13 HOXB8 HOXC4 HOXD13 HOXD3 HP1BP3 HSP90AA1 HSPA1B HSPA2 HSPA4 HSPA5 HSPA8 HSPA9 HTT ID1 ID2 ID3 IFRD1 IFT20 IFT57 IFT88 IGF2BP1 IGHMBP2 IK IKBKB IKBKG IKZF1 IKZF3 IL1R1 IL1RAP ILF2 ILF3 ILK INA INCENP INPP5D INPP5E INTS1 INVS IPO9 IQCB1 IQGAP1 IRAK1 IRF1 IRF5 IRF7 IRF8 IRF9 IRS2 ISL1 ISL2 ITCH ITGA6 ITGB1 ITPR1 ITPR3 ITSN1 JADE1 JAK2 JARID2 JDP2 JMJD1C JUN JUNB JUP KAT2A KAT2B KAT5 KAT8 KATNA1 KATNB1 KDM2B KEAP1 KHDRBS1 KIF3B KIF4A KIF5A KIF5B KIF5C KIFAP3 KIT KLF10 KLF13 KLF4 KLF5 KMT2A KMT2C KNL1 KNTC1 KPNA1 KPNA3 KPNA4 KPNA6 KPNB1 KRT1 KRT10 KRT13 KRT14 KRT15 KRT16 KRT17 KRT2 KRT33B KRT5 KRT6A KRT6B KRT73 KRT76 KRT77 KRT78 KRT8 KRT9 L3MBTL2 LAS1L LBR LDB1 LDB2 LEF1 LEO1 LGALS3 LHX2 LHX4 LHX9 LIMS1 LIN54 LIN7C LMNA LMNB1 LMO1 LMO4 LMX1A LMX1B LRP1 LRP5 LUC7L LUC7L2 LUC7L3 LYN MAD1L1 MAD2L1 MAD2L1BP MAD2L2 MAFB MAFK MALT1 MAP2K2 MAP3K2 MAP3K7 MAPK14 MAPK3 MAPK6 MAPKAPK2 MARK1 MARK2 MATR3 MBD2 MBD3 MBIP MBP MBTD1 MCL1 MCM3 MCM5 MDC1 MDM2 MDM4 MECP2 MECR MED1 MED14 MED15 MED16 MED17 MED23 MED24 MED4 MEF2C MEIS1 MEIS2 MEIS3 MEN1 MEOX1 MGA MICAL3 MIS12 MITF MIXL1 MKI67 MKS1 MLLT3 MLXIPL MNT MORC3 MORF4L1 MPRIP MRE11 MRFAP1 MSH2 MSH6 MSX1 MSX2 MTA1 MTA2 MTDH MTF2 MUC1 MUS81 MUSK MXD1 MXI1 MYB MYBBP1A MYC MYH10 MYH9 MYO15A MYO1C MYO5A MYO7A MYOD1 MYSM1 MZF1 NACA NACC1 NANOG NBN NBR1 NCK1 NCOA1 NCOA2 NCOA3 NCOA6 NCOR1 NCOR2 NDC80 NDE1 NDEL1 NDN NEDD4 NEFH NEFL NEK2 NEK9 NEUROD1 NEUROG1 NEUROG2 NFATC1 NFATC2IP NFE2 NFE2L2 NFKB2 NFKBIA NFKBIB NFKBIZ NGFR NGLY1 NHLRC1 NIFK NIPBL NKX2-5 NKX3-2 NOL6 NONO NOP14 NOP2 NOP58 NOTCH2 NOTCH3 NOTCH4 NPHP1 NPHP4 NPLOC4 NPM1 NR0B1 NR0B2 NR1H3 NR1H4 NR1I2 NR3C2 NR5A2 NR6A1 NRIP1 NSD2 NSF NSL1 NSUN2 NTRK1 NUB1 NUCB1 NUCLEOLIN NUDC NUF2 NUMA1 NUP107 NUP133 NUP155 NUP160 NUP188 NUP214 NUP37 NUP43 NUP62 NUP85 NUP88 NUP93 NUP98 NUPR1 NUSAP1 NVL NXF1 NXF2 NXT1 OAS3 OASL OGT OLIG2 OTX2 PABPC1 PABPC4 PAF1 PAFAH1B1 PAK1 PARD6A PARK7 PARP1 PARP2 PARVA PATJ PATZ1 PAX3 PAX5 PAX6 PBRM1 PBX1 PBX2 PBX3 PBX4 PCBD1 PCBD2 PCBP1 PCDH15 PCGF1 PCGF2 PCGF5 PCGF6 PCM1 PCNA PDGFRB PDS5A PDS5B PDX1 PER1 PER3 PFN1 PFN2 PGR PHB2 PHC1 PHC2 PHF12 PHF2 PHF20 PHF5A PIAS1 PIK3R1 PIN1 PITX1 PKM PKNOX1 PKNOX2 PLCB1 PLCB4 PLCG1 PLEK PLK1 PLRG1 PML PNO1 POGZ POLH POLI POLK POLR1B POLR1E POLR2A POLR2B POLR2H POU2F1 POU4F2 POU5F1 PPARA PPARD PPARG PPARGC1A PPIE PPIG PPIL1 PPP1CA PPP1CB PPP1CC PPP1R10 PPP1R9B PPP2CB PPP2R1A PPP2R3C PPP2R5A PPP3CA PPP5C PRDM16 PRDX5 PRKAA1 PRKACB PRKAG1 PRKAR2B PRKCZ PRKDC PRMT5 PRNP PROP1 PRPF19 PRPF31 PRPF6 PRPF8 PRUNE1 PSMA2 PSMB4 PSMB5 PSMC1 PSMC3 PSMC4 PSMD10 PTEN PTGES3 PTK2 PTK2B PTPN6 PTPRC PURA PXN PYGO1 RAB3B RAC1 RAC2 RACGAP1 RACK1 RAD21 RAD23B RAD51 RAE1 RAF1 RAG1 RAI14 RAN RANBP2 RANGAP1 RAP1A RARA RARS1 RASD2 RASSF1 RB1 RBBP4 RBBP7 RBL2 RBM14 RBM39 RBMX RCOR2 RELA RELB REST REV1 RFC4 RFC5 RGS3 RHEB RHEBL1 RHOA RHOD RHOJ RIF1 RIN1 RING1 RIPK1 RMI1 RMI2 RNF11 RNF111 RNF2 RNF31 RNF7 ROCK2 RORC RPA1 RPA2 RPGRIP1L RPL10 RPL22 RPL23 RPL3 RPL5 RPL6 RPLP0 RPS27 RPS3A RPS5 RPS6 RPS6KA1 RPS7 RPS9 RRN3 RRP12 RRP1B RSL1D1 RSRC1 RUNX1 RUNX2 RUVBL1 RUVBL2 RXRA RXRG RYBP S1PR1 SAE1 SALL1 SALL3 SALL4 SAP130 SART1 SATB2 SCMH1 SCNN1B SEC13 SEH1L SENP2 SENP6 SERTAD1 SERTAD2 SET SETDB1 SETX SF1 SF3A1 SF3B1 SF3B2 SF3B3 SFN SFPQ SGCA SGCB SGCD SGCG SGCZ SGO2 SH2B1 SH2B2 SH3KBP1 SHANK2 SHC1 SHH SHOC2 SHPRH SIAH2 SIN3A SIN3B SIRT1 SIRT2 SIX1 SIX3 SIX6 SKI SKIC8 SKIL SKP2 SLA2 SLC1A3 SLC6A3 SLF1 SMAD1 SMAD2 SMAD3 SMAD4 SMAD5 SMAD6 SMAD9 SMARCA1 SMARCA2 SMARCA4 SMARCB1 SMARCC1 SMARCC2 SMARCD1 SMARCD3 SMARCE1 SMC1A SMC1B SMC3 SMURF1 SMYD1 SNAI1 SNAP23 SNAPC5 SNRNP200 SNRNP40 SNRPB SNRPC SNRPD1 SNRPD2 SNRPD3 SNRPF SNRPG SNTA1 SNW1 SOCS1 SOCS7 SOD1 SORBS2 SOX10 SOX15 SOX2 SOX8 SP1 SP3 SP7 SPAG5 SPC24 SPC25 SPI1 SQSTM1 SRF SRRM1 SRRM2 SRY SS18L1 SSB SSBP2 SSBP3 SSRP1 STAG1 STAG2 STAM2 STAT1 STAT2 STAT3 STAT5A STAT5B STK11 STK38 STOML3 STUB1 STX1A STXBP1 SUDS3 SUFU SUMO1 SUMO2 SUMO3 SUPT16H SUPT5H SUPT6H SUZ12 SYF2 SYK SYN1 SYNCRIP TACC2 TAF10 TAF1A TAF1B TAF1C TAF6 TAF9 TAL1 TARDBP TBL1X TBL1XR1 TBP TBX21 TBX5 TBX6 TCF12 TCF3 TCF4 TCF7L1 TCF7L2 TCTN1 TDG TEAD1 TEAD2 TEAD3 TEK TET1 TET2 TEX10 TFDP1 TFIP11 TGFBR1 TGIF1 THRA THRAP3 THRB TIMELESS TIPIN TIRAP TLE1 TLE4 TLE5 TLR4 TLX1 TMF1 TMPO TNF TNFAIP3 TNFRSF11A TNFRSF1A TNPO1 TOP1 TOP2A TOP2B TOP3A TOPBP1 TOX4 TP53 TPT1 TRAF2 TRAF3 TRAF6 TRIM24 TRIM25 TRIM27 TRIM28 TRIM33 TRIM35 TRPC4 TRRAP TSC22D3 TSG101 TTN TUBA1A TUBA1B TUBA4A TUBB TUBB6 TUBG1 TUBGCP2 TUBGCP3 TUBGCP4 TUBGCP5 TUBGCP6 UBA2 UBC UBE2C UBE2I UBE2N UBE4B UBP1 UBQLN1 UBR5 UBTF UFD1 UHMK1 UHRF1 UIMC1 USF1 USH1C USP16 USP2 USP7 USP8 UTRN VAMP2 VANGL2 VCP VDR VEZF1 VHL VRK3 WAPL WAS WASF1 WDR18 WDR33 WDR5 WEE1 WIZ WNT3A WNT7B WWP2 WWTR1 XAB2 XPC XPO1 XPO4 XRCC5 XRN2 YAF2 YAP1 YBX1 YBX2 YEATS4 YES1 YWHAB YWHAE YWHAZ YY1 ZAP70 ZBTB11 ZBTB16 ZBTB2 ZBTB43 ZC3HAV1 ZCCHC8 ZEB1 ZFP42 ZFPM1 ZFR ZMYM2 ZNF219 ZW10 ZWINT

Column: pone.0130743.s008.xls-Top_20-Unnamed_7
Genes (1305): AATF ABCF1 ABRAXAS2 ABT1 ABTB1 ACLY ACTL6A ACTL6B ADAM10 ADD1 ADRM1 AEBP2 AGFG1 AGO2 AHCTF1 AICDA AIFM1 AIMP1 AIP AKT2 AKT3 ALDH3A2 ALG2 ALYREF AMFR ANAPC1 ANAPC10 ANAPC11 ANAPC13 ANAPC2 ANAPC4 ANAPC5 ANAPC7 ANP32B ANP32E ANXA5 AP3B2 APEX1 APLP2 APRT AQR AR ARFGAP2 ARID1A ARID1B ARID3B ARIH2 ARL2 ASCC3 ASCL1 ASCL3 ASF1A ASH2L ASRGL1 ASXL1 ATF2 ATF3 ATF4 ATM ATP6V0A1 ATR ATRX ATXN2 ATXN2L ATXN3 AURKA AXIN1 BACH1 BAG1 BAP1 BARX2 BAX BAZ1A BAZ1B BCAS2 BCL10 BCL11B BCL2 BCL6 BCLAF1 BCOR BECN1 BIN1 BIRC3 BLM BMAL1 BMI1 BOP1 BPTF BRAF BRCA1 BRCA2 BRD2 BRD3 BRD7 BRD8 BRIP1 BRMS1 BRPF1 BTBD10 BTRC BUB1 BUB1B BUB3 BYSL C1QBP CACYBP CAD CAMK1 CAMK2D CAND1 CAPN2 CARM1 CASP3 CASP8 CBL CBLB CBX1 CBX2 CBX4 CBX5 CBX8 CBY1 CCAR1 CCNA2 CCNC CCND1 CCND2 CCNE1 CCNG1 CCNH CCNT1 CCS CD2BP2 CDC16 CDC23 CDC27 CDC40 CDC5L CDC6 CDCA5 CDCA8 CDK5 CDK5R1 CDK6 CDK9 CDKN1B CDT1 CDX2 CEBPB CEBPZ CEP290 CETN2 CFL1 CHAF1B CHD1 CHD3 CHD4 CHD5 CHD7 CHD8 CHMP5 CHRAC1 CHUK CIRSR CITED2 CLOCK CLP1 CLPX CNBP CNOT2 CNOT3 CNOT6L CNOT7 CNOT9 COG5 COPS2 COPS3 COPS4 COPS5 COPS6 COPS7A COPS7B COPS8 COTL1 COX4I1 CPS1 CPSF1 CPSF2 CPSF3 CPSF6 CRBN CREB1 CREBBP CRNKL1 CRY1 CRY2 CSE1L CSNK1A1 CSNK1E CSNK2A1 CSNK2A2 CSNK2B CSTF3 CTBP1 CTBP2 CTCF CTNNBIP1 CTNNBL1 CTR9 CUL3 CUL4B CUL5 CWC15 CXXC5 DAP3 DAXX DCAF1 DCP2 DDB1 DDX1 DDX17 DDX18 DDX19A DDX20 DDX21 DDX24 DDX27 DDX41 DDX42 DDX46 DDX47 DDX5 DDX52 DDX54 DDX56 DEK DGKZ DHX15 DHX38 DHX9 DIDO1 DIMT1 DIS3 DKC1 DLD DLG1 DLST DMAP1 DNAJA2 DNAJA3 DNAJB11 DNAJB6 DNAJC1 DNAJC2 DNAJC7 DNMT1 DNMT3B DNMT3L DPF2 DPY30 DR1 DRG1 DSN1 DTL DUSP1 DUSP3 DUT E2F1 E2F2 E2F6 EAPP EBNA1BP2 ECD ECSIT EDC4 EED EEF1A1 EEF1A2 EEF1D EFTUD2 EGFR EGLN3 EGR1 EGR2 EHMT1 EHMT2 EID1 EIF2B5 EIF2S1 EIF3A EIF3E EIF3G EIF3K EIF3L EIF4ENIF1 EIF5A EIF6 ELL ELOA ELOB ELOC ELP1 ELP3 EME1 EMG1 EMX1 ENY2 EP300 EP400 EPC1 EPM2A EPS15L1 ERBB2 ERCC3 ESD ESR1 ESRRA ESRRB ETS2 EWSR1 EXOSC10 EXOSC4 EXOSC5 EXOSC6 EXOSC7 EYA1 EZH1 EZH2 FANCD2 FANCI FANCL FBL FBXL3 FBXO11 FBXO3 FBXO32 FBXO5 FBXW7 FCF1 FEN1 FERMT2 FIZ1 FLII FLNA FLT1 FOS FOSB FOXO3 FOXP1 FOXP3 FRG1 FTSJ3 FUS FXR1 FYN FZR1 GADD45A GADD45B GAR1 GATA1 GATA4 GATA6 GATAD2A GATAD2B GCH1 GET3 GFI1B GHR GINS1 GINS4 GLI1 GLI2 GLI3 GMNN GNL2 GNL3 GOLPH3 GPBP1 GPS1 GRAP2 GRB2 GRHL2 GRM1 GSC GSK3B GTF2A1 GTF2B GTF2E1 GTF2E2 GTF2F1 GTF2F2 GTF2H1 GTF2H2 GTF2H3 GTF3C1 GTF3C3 GTF3C5 GTPBP4 H2AC21 H2AX H2AZ1 HADHA HAND1 HAND2 HCFC1 HDAC1 HDAC2 HDAC3 HDAC5 HDAC7 HDAC9 HDLBP HEATR1 HELLS HES1 HHEX HIF1A HIP1 HIPK2 HIRA HMBS HMG20A HMGA2 HMGB2 HNF1A HNF1B HNF4A HNRNPA0 HNRNPA1 HNRNPAB HNRNPF HNRNPH2 HNRNPK HNRNPM HNRNPU HNRNPUL2 HOPX HP1BP3 HSBP1 HSF1 HSPA2 HSPA4 HSPA8 HSPA9 HSPB1 HUWE1 IARS1 IBTK ID2 ID3 IDH3G IFRD1 IGF2BP1 IGHMBP2 IK IKBKB IKBKG IKZF1 IKZF3 ILF2 ILF3 IMP3 IMP4 IMPA1 INCENP ING3 ING4 INO80 INTS1 INTS3 INTS6 INTS7 INVS IPO4 IPO5 IPO7 IPO9 IRAK1 IRF1 IRF5 IRF7 IRF8 ISL1 ITCH ITPR1 JAK2 JARID2 JMJD1C JUNB KAT2A KAT2B KAT5 KDM2B KDM6A KEAP1 KIF23 KIF4A KIN KIT KLF10 KLF13 KLF4 KLF5 KNL1 KNTC1 KPNA1 KPNA3 KPNA4 KPNA6 KPNB1 KRR1 KRT8 L3MBTL2 LAS1L LBR LDB1 LDB2 LEF1 LEO1 LGALS3 LHX2 LHX4 LHX9 LIG1 LIG4 LIN54 LIN9 LMNA LMNB1 LMO4 LMX1A LMX1B LONP2 LPIN1 LRPPRC LSM2 LSM4 LTV1 LUC7L LUC7L2 LUC7L3 LYAR LYN MAD2L2 MAFB MAFK MAGOH MAK16 MALT1 MAP2K1 MAP3K2 MAP3K7 MAPK1 MAPK14 MAPK6 MAPKAPK2 MAPT MARK2 MATR3 MAX MBD2 MBD3 MBIP MBTD1 MCL1 MCM10 MCM2 MCM3 MCM4 MCM5 MCM6 MCM7 MCRS1 MDC1 MDH2 MDM2 MDM4 MDN1 MECP2 MECR MED1 MED14 MED15 MED16 MED17 MED18 MED20 MED21 MED22 MED23 MED24 MED31 MED4 MED6 MED7 MED8 MEF2C MEF2D MEIS2 MEN1 MEOX1 METTL3 MGA MGST3 MIS12 MITF MKI67 MLLT3 MLXIPL MMS19 MNT MORC3 MORF4L1 MPHOSPH10 MRE11 MRFAP1 MRTO4 MSH2 MSH3 MSH6 MSX2 MTA1 MTA2 MTAP MTDH MTF2 MTREX MUL1 MUS81 MUTYH MXD1 MXI1 MYB MYBBP1A MYC MYCBP MYH9 MYO6 MYOD1 MYSM1 NACC1 NANOG NAT10 NBN NCAPD2 NCAPD3 NCAPH NCAPH2 NCDN NCK1 NCOA1 NCOA2 NCOA3 NCOA6 NCOR1 NCOR2 NDC80 NEDD4 NEK2 NEK9 NEUROD1 NEUROG1 NF1 NFATC1 NFATC2IP NFE2 NFKB1 NFKB2 NFKBIA NFKBIZ NFX1 NFYA NFYC NGFR NGLY1 NHLRC1 NHP2 NIFK NIPBL NKAP NKX2-5 NKX3-2 NOC3L NOC4L NOL10 NOL12 NOL6 NOM1 NONO NOP10 NOP14 NOP2 NOP53 NOP58 NOSIP NR0B1 NR0B2 NR1H3 NR1H4 NR3C2 NR5A2 NRIP1 NSD2 NSFL1C NSL1 NSMCE1 NUB1 NUCLEOLIN NUDC NUF2 NUMA1 NUMB NUP107 NUP133 NUP155 NUP160 NUP188 NUP214 NUP37 NUP42 NUP43 NUP62 NUP85 NUP88 NUP93 NUP98 NUPR1 NUSAP1 NVL NXF1 NXF2 NXN NXT1 OAS3 OASL OGT OLA1 PABPC1 PABPC4 PAF1 PAK1IP1 PARD6A PARK7 PARP1 PARP2 PATL1 PATZ1 PAX3 PAX5 PAX6 PAXIP1 PBRM1 PCBD1 PCBD2 PCBP1 PCGF1 PCGF2 PCGF5 PCGF6 PCM1 PCNA PDCD11 PDCD4 PDGFRB PDPK1 PDS5A PDS5B PDX1 PELO PER1 PER3 PES1 PEX1 PEX19 PFDN5 PFN1 PHB2 PHC1 PHC2 PHF12 PHF2 PHF20 PHF5A PIAS1 PICALM PIK3R1 PIN1 PITX1 PKM PKNOX1 PKNOX2 PLCB4 PLCG1 PLK1 PLRG1 PML PNO1 POGZ POLA1 POLD1 POLD2 POLD3 POLE POLE3 POLH POLI POLK POLR1A POLR1B POLR1E POLR2A POLR2B POLR2C POLR2D POLR2E POLR2G POLR2H POLR2I POLR2J POLR3E POLR3F POP1 POU2F1 PPAN PPARA PPARD PPARGC1A PPID PPIE PPIG PPIL1 PPIL2 PPP1CA PPP1CB PPP1R10 PPP1R7 PPP1R9B PPP2CB PPP2R5A PPP3CA PPP5C PRC1 PRDM16 PRDX5 PREB PRKAA1 PRKAB1 PRKAG1 PRKCZ PRKDC PRMT5 PRMT7 PRP4K PRPF19 PRPF3 PRPF31 PRPF4 PRPF40A PRPF6 PRPF8 PRUNE1 PSMA1 PSMA2 PSMA5 PSMA6 PSMA7 PSMB1 PSMB2 PSMB3 PSMB4 PSMB5 PSMB6 PSMC1 PSMC2 PSMC3 PSMC4 PSMC5 PSMC6 PSMD10 PSMD9 PSMG2 PTEN PTGES3 PTK2 PTPA PTPN6 PUF60 PURA PUS1 PWP1 PWP2 PYGO1 RAB3GAP1 RAC2 RACGAP1 RACK1 RAD18 RAD21 RAD23B RAD50 RAD51 RAE1 RAG1 RAN RANBP10 RANBP2 RANBP9 RANGAP1 RARA RARS1 RASSF1 RB1 RBBP4 RBBP7 RBL2 RBM17 RBM19 RBM28 RBM34 RBM39 RBM5 RBMX RCHY1 RCL1 RCOR2 RECQL4 RELA RELB RERE REST REV1 RFC1 RFC2 RFC3 RFC4 RFC5 RGS3 RHEB RHOA RIF1 RING1 RMI1 RMI2 RNF10 RNF11 RNF111 RNF14 RNF2 RNF7 RNPC3 RORC RPA1 RPA2 RPL10 RPL23 RPL3 RPL5 RPL6 RPL9 RPLP0 RPN2 RPS10 RPS14 RPS24 RPS25 RPS27 RPS3A RPS7 RPS9 RRM2 RRN3 RRP12 RRP15 RRP9 RRS1 RSL1D1 RSRC1 RUNX1 RUNX2 RUVBL1 RUVBL2 RXRA RYBP SAE1 SALL1 SALL3 SALL4 SAP130 SAP30BP SART1 SATB2 SCMH1 SEC13 SEH1L SENP2 SENP6 SERTAD2 SET SETDB1 SETX SF1 SF3A1 SF3A3 SF3B1 SF3B2 SF3B3 SF3B4 SF3B5 SFN SFPQ SGF29 SGO2 SH2B1 SHC1 SHH SHOC2 SHPRH SIAH2 SIN3A SIN3B SIRT1 SIX1 SIX3 SKI SKIC8 SKIL SKP2 SLU7 SMAD1 SMAD2 SMAD4 SMAD5 SMAD6 SMAD7 SMAD9 SMARCA1 SMARCA2 SMARCA4 SMARCAD1 SMARCB1 SMARCC1 SMARCC2 SMARCD1 SMARCD3 SMARCE1 SMC1A SMC1B SMC2 SMC3 SMC4 SMC5 SMC6 SMN1 SMU1 SMURF1 SMYD1 SMYD3 SNAI1 SNAP23 SNAPC5 SND1 SNRNP200 SNRNP27 SNRNP40 SNRNP70 SNRPA1 SNRPB SNRPB2 SNRPC SNRPD1 SNRPD2 SNRPD3 SNRPF SNRPG SNW1 SOCS1 SOCS7 SOD1 SORBS1 SOX10 SOX2 SOX8 SP1 SP3 SPC24 SPC25 SQSTM1 SRC SRF SRP19 SRP68 SRP72 SRRM1 SRRM2 SRRT SS18L1 SSB SSBP3 SSRP1 STAG1 STAG2 STAM2 STAT1 STAT2 STAT3 STAT5B STIP1 STK38 STK38L STRAP STUB1 SUB1 SUDS3 SUFU SUGT1 SUMO1 SUMO2 SUPT5H SUPT6H SUZ12 SYF2 SYMPK SYNCRIP SYVN1 TAF1 TAF10 TAF13 TAF1A TAF1B TAF1C TAF3 TAF5 TAF6 TAF7 TAF9 TAL1 TARDBP TBL1X TBL1XR1 TBL3 TBP TBX5 TBX6 TCEA1 TCERG1 TCF12 TCF3 TCF4 TCF7L1 TCF7L2 TDG TEAD1 TEAD3 TELO2 TENT2 TERT TET1 TET2 TEX10 TFDP1 TFIP11 TGIF1 THOC3 THOC5 THRA THRAP3 THRB TIMELESS TIMM50 TIPIN TKT TLE1 TLE4 TLE5 TLK2 TLX3 TMEM115 TMF1 TNFAIP3 TNPO1 TNPO3 TOLLIP TOP1 TOP2A TOP2B TOP3A TOPBP1 TPR TPT1 TRIM24 TRIM25 TRIM28 TRIM33 TRIM35 TRIP12 TRIP13 TRIP4 TRRAP TSC2 TSC22D3 TSEN2 TSEN34 TSG101 TSR1 TTN TUBB TXNL1 U2AF1 U2AF2 UBA2 UBC UBE2A UBE2C UBE2I UBE2N UBE2Z UBE3A UBE3C UBE4B UBP1 UBQLN1 UBR4 UBR5 UBTF UCHL3 UCHL5 UFD1 UHMK1 UHRF1 UIMC1 UMPS UNC45A UPF1 URB1 USF1 USP2 USP39 USP7 USP8 UTP14A UTP15 UTP18 UTP20 UTP3 UTP6 UXT VDR VEZF1 VHL VPS25 VPS36 VPS72 VRK3 WAPL WASL WBP4 WDR12 WDR18 WDR3 WDR33 WDR43 WDR5 WDR75 WDR82 WEE1 WIZ WRNIP1 WTAP WWP2 WWTR1 XAB2 XIAP XPA XPC XPO1 XPO4 XPO5 XPO7 XPOT XRCC5 XRCC6 XRN2 YAF2 YAP1 YBX1 YBX2 YEATS4 YWHAB YY1 ZBTB11 ZBTB16 ZBTB2 ZBTB43 ZC3H15 ZC3HAV1 ZCCHC8 ZEB1 ZFP42 ZFPM1 ZFR ZMYM2 ZNF219 ZW10 ZWINT
